Paper: PMC11789371
Gene lists read by software from the paper's tables and supplementary files (Rummagene). Names were converted to human gene symbols, whatever the organism studied; row order is not kept.

Column: 13046_2025_3301_MOESM1_ESM.xlsx-Table_S1-Name_of_PANoRGs; 13046_2025_3301_MOESM1_ESM.xlsx-Table_S2-Characteristics
Genes (18): PYCARD CASP6 AIM2 CASP3 FADD CASP7 CASP1 RIPK3 MLKL RIPK1 NFS1 IRF1 GSDMD ADAR ZBP1 NLRP3 MAP3K7 CASP8

Column: 13046_2025_3301_MOESM1_ESM.xlsx-Table_S7-TCGA-turquoise
Genes (77): ASS1 CXCL5 C1RL C1R OGN GASK1B JCHAIN CD48 P2RY13 PPBP COXFA4L3 SLAMF9 TRIM22 MRGPRF OR2I1 HPGDS CXCL9 TMEM71 TLR8 CXCL13 LRRC25 SAA2-SAA4 SUSD3 IL4I1 LRRN4CL IGSF6 GPR84 CD3E FAM78B ABCA8 CALHM6 PAPLN TLR10 SOCS1 ANKRD22 TFPI2 CEBPD FCER1A CCL18 PDZK1IP1 BST2 SERPINA3 RTP4 PTGS1 MNDA TSPAN2 P2RY12 CCL20 SMIM3 DIRAS3 PDCD1LG2 SYNPO RETN ANXA1 GBP3 SDS RIPOR3 GEM HLA-F MSLN SECTM1 MX2 STEAP3 DPP4 AHNAK PODNL1 RNASE3 CCL7 PERP RGS18 PTGES CFB GSDMA MREG PPL S100A12 MT1A

Column: 13046_2025_3301_MOESM1_ESM.xlsx-Table_S7-CTPAC-turquoise
Genes (359): PADI2 COL1A1 HSPA1A SERPINE1 RBPMS ITGBL1 PAWR ACSL1 HLA-DMB GPR37 JPH2 ALDH1A3 TLR7 GNA15 NABP1 CCN2 FBLN1 DDR2 ACKR1 UBXN10 NCKAP1L STAT6 B4GALT1 MT1E CEMIP LMNTD1 GZMH CEP126 TNC FTL HCLS1 PHYHD1 DAB2 ARHGAP24 COL13A1 MSC MPEG1 PAPPA ENOSF1 EMILIN1 EDNRA COL1A2 TENT5B SLC31A2 ADAMTSL1 DSC2 TNFSF8 CTHRC1 ENPP4 WAS CD300C APLNR OASL SVIP EGFLAM FMN1 NDRG1 GBP4 IKZF1 CRB2 LAPTM5 LOXL2 BMF PROS1 CMKLR1 CADM3 CNTNAP3B SLCO2B1 CTSB WDFY4 PLA2G5 RBM47 CADPS2 CNTNAP3 FOSB FBP1 PTPRU NCF4 DKK1 SLC2A3 CSF3R STC1 PDLIM1 TMEM140 TGM2 DNAI3 RASGEF1B SRPX MS4A4E ALOX5 SH3BGR RGS16 CDKN2B FLNC TLR2 CYP4F11 IRF8 SEMA3C TMIGD3 CEBPB DYNLT5 THEMIS2 SPRED3 MYL9 SLN CIITA UPP1 ALPK1 ELL2 SELENOP CCL3L3 CCL3 IFITM2 TLR1 TM4SF1 CD40 NECTIN3 ATF3 LILRA5 SAT1 EMILIN2 SLC16A3 TPPP3 IGFBP7 DOK2 IL18 CADPS GPRC5A LUM ANPEP TNFAIP3 GLDN CYTIP CNN1 SLC2A5 S100A11 TPD52L1 CD163L1 TFPI FZD7 ABCA13 LTBP2 SDC1 LTBR ALPK2 DOCK5 COL12A1 VAV1 TPBG CCR5 TMEM132E ACTG2 NKG7 QPRT SYNPO2 LSP1 MXRA5 LAMA2 ARSJ AZGP1 CCL4L2 BNC2 CHST1 EGR2 ABCC9 FOSL1 RRAS NPAS2 C1QC ADAMTS12 HAVCR2 KLHL9 FAM110C PLPP4 OLR1 SLC16A7 RCAN2 ANGPTL4 TRH PLBD1 CYTH4 METRNL ACSM5 ELMOD1 STEAP1 PILRA COL6A2 PLA2R1 TNFSF13 MEDAG LCTL CNN2 CTSL EPB41L3 GALNT15 LY86 CCN1 SLC7A2 LCP2 A2M TREM2 LRIG3 HSPB8 ERAP2 FKBP5 SLC39A8 CHRNA9 ENPP5 MYO1G PDPN DOCK2 HSPA1B AHNAK2 SLIT2 TGFBI PIK3R5 C16orf89 JUNB SLC6A6 PLAUR ABCA6 SLC16A10 HLA-DMA PLAU CST7 MAP3K8 LOX CEBPA RNF144B FHL2 SPI1 ADAMTS14 ADAM12 LIF COL21A1 HMGA1 ID1 SLFN11 NPC2 HBEGF MSR1 COL4A6 COL4A5 MYO1F PTPRH MARCHF1 FCER1G SELENBP1 SLC40A1 SYK FERMT3 SIRPB2 ALDH1A1 PLEK FGR VENTX ITGB5 LMOD1 FN1 TBXAS1 CAV1 CYP7B1 MT1X COL4A2 TAGLN FST ANGPT1 SLC39A14 COL3A1 CYBA CD86 TYROBP FAS TNFSF14 VNN2 IP6K3 ITGA5 ITGB4 CSF2RA LEFTY2 CARD6 RHOD LPAR1 LILRB4 MBOAT1 F2RL1 PMEPA1 GYPC FXYD5 ADAMTS15 COL22A1 ADAMTS4 ITGAM ADAMTS2 GREB1L CES1 EMP1 ACTA2 SVIL MAOB HLA-DPB1 DDIT4 OSMR ADAM28 EGR3 PTGER4 ITPR3 SPAG4 OAS2 ITGA3 IL4R CAV2 PIK3AP1 CD53 POPDC1 IL10 ESM1 HLA-DQA2 INMT CD84 PCOLCE MMP1 FAM89A RARRES2 FBLIM1 LRAT COL5A1 C4A TMEM37 NR4A2 RNASE6 POSTN SNAI1 VRK2 SASH3 MXRA8 TACR1 CD4 GPR65 IRAK3 SDK1 SLC37A2 CCL4 MILR1 PARVG THBS1 ADAMDEC1 COL6A3 SIGLEC9 CACNA2D1 THBD SCN9A ME1 PMAIP1 SKAP2 CA12 VSIR CAVIN3 LCP1

Column: 13046_2025_3301_MOESM1_ESM.xlsx-Table_S7-TCGA-turquoise_CTPAC-turquoise
Genes (267): GPX3 CYBB CTSZ ZFP36 IL2RA CCL5 SIGLEC8 MAN1C1 TNFRSF11B GBP2 FCGR2C RNASE1 HP FCGR2A IL1R1 HCK CD14 LGALS3 CD163 CLEC4E GPNMB GCNT1 GBP1 BATF CYP1B1 SIGLEC1 CXCL3 SAA1 S100A9 FAM20A ICAM1 BDKRB2 SIGLEC14 TREM1 MDFIC MARCO LYVE1 CTSH CHI3L1 CXCL2 RNASE2 VCAM1 CIMAP1B CTSC TNFAIP2 HSD11B1 CDKN1A FPR2 CD74 CRYBG1 CSF2RB SMOC2 LTF CSTA LAIR1 SOCS3 UBD CLEC5A SLC11A1 LYZ MYBPH SERPINA1 DPYD OSM EVI2A C7 COL14A1 HK3 SAMSN1 CFH STAB1 BIRC3 MMP7 COL8A2 SEL1L3 FCGBP FYB1 IBSP SERPINF1 HLA-DOA SERPING1 MT1G S100A8 CD109 TMEM176B HLA-DRB5 SFRP2 CLEC17A MAN1A1 MAFB SOD2 PTPRC CFD LY96 SIGLEC10 C1QA JAK3 FCGR1A AREG HLA-DQB2 CD69 CLEC7A ADAM8 CFI PRF1 AHR SRGN SLA CXCL14 HLA-DQB1 SOD3 HEPH CPVL HSPA6 TYMP SERPINA5 CCL2 SPHK1 TIMP1 AMIGO2 SELPLG SELENOM VSIG4 IL32 TNFRSF1B C6orf141 AOAH NFKBIZ ISLR ABTB3 HLA-DRB1 ALOX15B SNX10 GALNT5 MS4A4A IL1B HTATIP2 FCGR3A IL10RA ADA2 C5AR1 SPOCK2 APOC1 TIPE3 HLA-DQA1 DEPP1 ABI3BP PLA2G2A PDK4 IL21R RGS2 KRT75 RGS1 PLIN2 KCNN4 GPR34 CD52 CXCL12 FOLR2 F13A1 SELL C1S CSF1R GLIPR1 HGF C1QB PI3 IL1R2 MGST1 TNFSF10 RRAD AQP9 CP MT2A RARRES1 HLA-DRA EMB CARD16 FPR3 HLA-DPA1 ADGRE1 PTX3 GFPT2 IL7R FBXO32 CLEC2B CXCL8 CLCF1 EFEMP1 TMEM119 TMEM176A FBLN5 GJB2 MT1H C3AR1 EVA1A CDCP1 HAMP MS4A7 PLAAT4 VAMP8 GADD45B IL6 ABCC3 HMOX1 PTGS2 TCIM NAMPT CXCL1 DUSP1 IGFBP6 SLPI CTSS CD2 SPOCD1 CPM ALOX5AP AIF1 CCL8 PAMR1 IFITM1 CD44 NFE2L3 SPP1 PCSK1 MRC1 IER3 SDC4 SLAMF8 CX3CR1 DCN ST14 IL1RN MGP FCGR2B COLEC12 COL8A1 FPR1 CHI3L2 GZMA S100A4 ACP5 MS4A6A FOS MET IFITM3 G0S2 FGL2 BCL2A1 SULF1 SCIN CD3D FBLN2 GPR183 RND3 RDH10 TDO2 C3 CH25H ITGB2 APOL1 CCDC71L TC2N C2 MMP19 NNMT SAA2
